Gene lists read by software from the paper's tables and supplementary files (Rummagene). Names were converted to human gene symbols, whatever the organism studied; row order is not kept.

Genes (69): ARNT ATF1 ATF2 ATF3 ATF4 CEBPA CEBPB CEBPG CREB1 CREBBP CTNNB1 DR1 E2F1 E2F6 EGR1 ELK1 ESR1 ETS1 ETS2 FOXA2 FOXO1 GATA3 GTF2B GTF2F1 HDAC1 HIF1A HMBS HPRT1 HSF1 ID1 JUN JUNB MAX MEF2A MEF2B MEF2C NFAT5 NFATC1 NFATC2 NFATC3 NFATC4 NFYB NR3C1 PGK1 PPARA PPARG PPIA RB1 REL RELA RELB SMAD1 SMAD4 SMAD5 SMAD9 SP1 SP3 STAT1 STAT2 STAT4 STAT5A STAT5B STAT6 TBP TCF7L2 TFAP2A TGIF1 TP53 UBC
Column: pathogens-12-00123.nxml--Fold_Change
Caption: and PPARG were more than two-fold downregulated (negative fold changes compared with plasmid control) (**Table 1**)  Uninfected HBEpC were transfected with DEFB1 or DEFB1.siRNA showing the expression pattern of transcription factors that were detected. HBEpCs were transfected with DEFB1 and then infected with A(H1N1) showing the expression (fold change) pattern of transcription factors that were detected, along with the house keeping gene HPRT1 (MOI of 1 for 24 h)Gene SymbolHPRT1HMBSTBPPGK1UBCPPIAARNTATF1ATF2ATF3ATF4CEBPACEBPBCEBPGCREB1CREBBPCTNNB1DR1E2F1E2F6EGR1ELK1ESR1ETS1ETS2FOXA2FOXO1GATA3GTF2BGTF2F1HDAC1HIF1AHSF1ID1IRF1JUNJUNBMAXMEF2AMEF2BMEF2CNFAT5NFATC1NFATC2NFATC3NFATC4NFKB1NFYBNR3C1PPARAPPARGRB1RELRELARELBSMAD1SMAD4SMAD5SMAD9SP1SP3STAT1STAT2STAT3STAT4STAT5ASTAT5BSTAT6TCF7L2TFAP2ATGIF1TP53

Paper: PMC9865356
